Paper: PMC9537220
Source: Rummagene, which extracts columns of genes from supplementary tables. Genes are given as human symbols even where the study used another organism, and not in the table's order.

Column: 10875_2022_1291_MOESM1_ESM.docx-1-Antigen
Caption: Supplementary file1 (DOCX 1893 KB)
Genes (25): TNFRSF1B IL2 CD27 CD4 TIGIT HNF1A IL17A EOMES CD7 CD8A HAVCR2 PTPRC B3GAT1 CD28 IL7R IL10 NT5E ENTPD1 CD19 CD160 CXCL10 CCR7 CD38 TOX CTLA4
